Paper: PMC11014655
Gene lists read by software from the paper's tables and supplementary files (Rummagene). Names were converted to human gene symbols, whatever the organism studied; row order is not kept.

Column: jci-134-177082-s195.xlsx-Fig_5I-Marker
Genes (6): B3GAT1, CD27, CD28, ENTPD1, HNF1A, TOX
